Paper: PMC12721164
Source: Rummagene, which extracts columns of genes from supplementary tables. Genes are given as human symbols even where the study used another organism, and not in the table's order.

Column: BNEO_NEO-2025-000736-mmc1.pdf-1-Unnamed_0
Genes (19): CTCF, EBF1, HES1, JUN, LMO2, MAZ, MYOD1, NKX3-2, RREB1, SPI1, SPIB, SPZ1, TBP, TFAP4, TFCP2, XBP1, ZEB1, ZNF143, ZNF423
